Paper: PMC5085745
Gene lists read by software from the paper's tables and supplementary files (Rummagene). Names were converted to human gene symbols, whatever the organism studied; row order is not kept.

Column: ijms-17-01714.nxml--Gene
Caption: 24 genes are deemed pharmacogenetically actionable according to the Clinical Pharmacogenetics Implementation Consortium (CPIC; **Table 1**)  Overview of actionable pharmacogenetic gene–drug pairs. Data obtained from reference [8]. In total, 86 actionable gene drug pairs (24 unique genes and 73 unique drugs) are listed for which a change in prescribing is recommended based on genetic makeup of the patient (Actionable label and CPIC levels A or B)CYP2D6DPYDHLA-ACACNA1SRYR1UGT1A1HLA-BTPMTCYP2C19CYP2C9VKORC1IFNL3G6PDHPRT1ABL2ASLASS1CPS1NAGSOTCPOLGCFTRGBA
Genes (23): ABL2, ASL, ASS1, CACNA1S, CFTR, CPS1, CYP2C19, CYP2C9, CYP2D6, DPYD, G6PD, GBA1, HLA-A, HLA-B, HPRT1, IFNL3, NAGS, OTC, POLG, RYR1, TPMT, UGT1A1, VKORC1
